Source: Rummagene, which extracts columns of genes from supplementary tables. Genes are given as human symbols even where the study used another organism, and not in the table's order.

Genes (12): ARHGAP4, CYS1, DRGX, IGFBP6, LMOD1, NFIX, PDE5A, PI15, PLA2G7, RPS7, SLIT3, SNED1
Column: 13073_2025_Article_1556.nxml-Table_3-Polyps_vs_endometrium

Genes (18): ABCD2, BCHE, C19orf38, CDKN1A, CHRNA3, FABP4, FXYD6, GDF15, GRIA3, HSPB6, MAMSTR, MYOCD, PLAG1, PTGES, SYNE3, TAF7L, TRHDE, ZMAT3
Column: 13073_2025_Article_1556.nxml-Table_3-Unnamed_3

Genes (18): ATP1B1, BLOC1S2, CFD, CXCL14, HAND2, ISOC1, LPIN3, MCTP2, MEX3A, MMP11, PPFIBP2, PYGM, RIMS4, SERPINH1, TCEAL7, TMOD1, TTYH3, ZNF154
Column: 13073_2025_Article_1556.nxml-Table_3-Unnamed_6

Genes (22): ARHGAP35, CACNA1A, CHD4, COL4A5, DNAAF19, DNAH5, ERBB2, FBXW7, KRAS, LDB1, NOA1, NSD1, OBSCN, PIEZO2, PIK3CA, PIK3R1, PTEN, RASA1, TRIOBP, TTN, TYRO3, UBE2A
Column: 13073_2025_1556_MOESM1_ESM.xlsx-S1-Unnamed_1

Genes (14): ACTG1, BCL2L11, ERBB2, FBXW7, KRAS, NF1, PIK3CA, PIK3R1, PPP2R1A, PTEN, RASA1, SPOP, TET1, WT1
Column: 13073_2025_1556_MOESM1_ESM.xlsx-S2-Unnamed_1

Genes (1146): ABCA2, ABCA4, ABCA7, ABCF3, ABCG8, ABI3BP, ACADM, ACAN, ACKR1, ACLY, ACTG1, ACVR1, ACVR2A, ACVR2B, ADA2, ADAD1, ADAMDEC1, ADAMTS19, ADAMTS4, ADAMTSL1, ADCY1, ADCY10, ADGRA1, ADGRB3, ADGRG4, ADGRL3, ADISSP, ADRB3, AFF2, AFF3, AGBL3, AGBL4, AIFM1, AKAP11, ALMS1, ALPK2, AMHR2, AMOT, AMOTL1, ANKFN1, ANKRD26, ANKRD28, ANKRD40, ANKRD50, ANKRD9, ANKS4B, ANLN, ANOS1, ANTXR1, ANXA11, AP5S1, AP5Z1, APC, APOBEC3F, APTX, ARFGEF3, ARHGAP31, ARHGAP35, ARHGAP45, ARHGEF37, ARID1B, ARK2N, ARL6IP4, ARMCX4, ARPIN, ARSD, ARSH, AS3MT, ASB17, ASH1L, ASPM, ATAD3A, ATAD5, ATCAY, ATG101, ATG2B, ATG5, ATMIN, ATP10A, ATP13A3, ATP2A1, ATP2B3, ATP2B4, ATP5F1A, ATP8B3, ATXN7, AUTS2, AVEN, AVPR2, AWAT1, BAAT, BAG1, BARD1, BCL11B, BCL2L11, BECN1, BEND3, BHLHA15, BHLHE23, BICD2, BIRC5, BLTP1, BMP2, BPIFA1, BPIFB3, BRAF, BRD10, BRD4, BRD7, BRWD3, BTN3A1, BTNL3, C10orf143, C11orf68, C12orf56, C17orf100, C1orf87, C2CD3, C3, C4orf33, C5AR2, C6orf58, CA4, CA5A, CACNA1A, CACNA1B, CACNA1C, CACNA1D, CACNG5, CADM1, CALHM3, CALHM5, CAMK2B, CAP1, CAPN12, CAPRIN1, CASP3, CASS4, CAVIN1, CAVIN4, CBR1, CCDC17, CCDC180, CCDC185, CCDC190, CCDC54, CCM2L, CCNA2, CCND1, CCNG2, CCR1, CCR3, CD1C, CD200R1, CD244, CD300C, CD5, CD84, CD99L2, CDC42SE1, CDCA5, CDH10, CDH2, CDK15, CDKL5, CDT1, CEACAM5, CENPH, CENPI, CENPT, CEP120, CEP192, CEP295, CEP43, CEP85L, CERS6, CERT1, CETN3, CFAP100, CFAP210, CFAP43, CFAP46, CFL2, CGNL1, CHD4, CHD9, CHM, CHMP4A, CHRNB2, CHST3, CHST9, CIBAR2, CISH, CIZ1, CLCA1, CLCN1, CLDN20, CLDN7, CLEC1B, CLIP1, CLIP3, CLMN, CLP1, CLSTN2, CLYBL, CNNM1, CNNM4, CNOT6L, CNPY1, CNTN2, CNTNAP5, COG6, COL22A1, COL4A5, COL4A6, COL5A2, COL5A3, COL6A1, COL7A1, COLQ, COPS7B, COQ5, COX14, CPEB3, CPEB4, CPNE3, CR1L, CRAMP1, CREBZF, CRISPLD2, CRYBG2, CSMD1, CSMD2, CSNK2A1, CSRNP3, CTDSP2, CTIF, CTNNA1, CTNNA2, CTTNBP2, CUBN, CUL3, CUL5, CUX1, CXCR1, CYCS, CYP1B1, CYP4F8, DAAM2, DAB2, DAGLA, DCC, DGKH, DHH, DIDO1, DIP2A, DIS3, DISP2, DIXDC1, DMBX1, DMD, DNAAF19, DNAH11, DNAH3, DNAH5, DNAH6, DNAJC1, DNAJC15, DNAJC16, DOCK4, DOCK5, DOK5, DPP9, DPY19L1, DPY19L3, DQX1, DSCAM, DSG1, DSG2, DSG3, DUS1L, DYNLT3, DYRK1A, DYSF, E2F1, ECE1, ECSIT, EDA, EDC4, EDNRB, EFCAB5, EFL1, EIF1AX, EIF3F, EIF3I, EIF4E3, ELAPOR2, ELAVL2, ELL2, ELOF1, ELOVL3, EMB, EPB41L2, EPHA7, EPHB1, EPS15, ERBB2, ERCC1, ERFE, ERN2, ETF1, EVPL, EXOC1, FAHD1, FAM120C, FAM124A, FAM124B, FAM151B, FAM171B, FAM187A, FAM199X, FAM47B, FANCA, FAT1, FAT3, FAT4, FBLIM1, FBLN5, FBN2, FBXL19, FBXO4, FBXW7, FER1L5, FGF2, FHOD3, FKTN, FLG, FLT1, FMN2, FN3K, FNDC1, FNDC3B, FOXD1, FOXI3, FOXJ1, FOXK1, FOXL2, FREM1, FRMPD3, FSIP1, FTL, FUT9, FXR2, GABPB2, GABRA2, GAD2, GADL1, GAK, GALC, GALNT14, GALNT2, GARIN2, GATAD2A, GBX1, GEMIN6, GFER, GIPC1, GLI3, GLYATL3, GNA12, GNG12, GOLM1, GOPC, GOSR1, GPAT3, GPATCH1, GPATCH2, GPR32, GPR55, GPRASP1, GPRASP3, GPRIN3, GRIA1, GRID1, GRIK5, GRIN2A, GRIP2, GRM5, GRM6, GSN, GSPT2, GSTA5, GTF3C3, GTPBP2, GTSF1, GYG2, HAPSTR1, HCFC1, HCN1, HDC, HEATR5A, HECW2, HELZ, HERC1, HGSNAT, HIGD2B, HIRIP3, HIVEP3, HMGA1, HMGB2, HNRNPDL, HOMER2, HOOK1, HOXC6, HP1BP3, HS3ST3B1, HSD11B1, HTR3A, HYCC2, ICE1, ID1, IDS, IFI44L, IFIT5, IFTAP, IGDCC4, IHH, IL13RA2, IL16, IL18RAP, IL1RAPL2, IL23R, ILF3, IMP4, INAVA, INO80D, INTS1, INTS10, INTS6L, IPO9, IQCE, IQSEC2, IRF1, IRF2BP2, IRX2, ITGAV, ITK, ITLN1, ITPRIPL2, ITSN2, JAG1, JDP2, JUP, KAT2A, KAT6B, KBTBD8, KCNA5, KCNAB2, KCNC1, KCNIP1, KCNJ4, KCNQ5, KDM1A, KDM4E, KDSR, KHDRBS2, KHSRP, KIAA0040, KIAA0232, KIAA0408, KIF18A, KIF26A, KIF5A, KIF7, KLF5, KLF7, KMT2A, KMT2E, KNOP1, KPNA7, KRAS, KRIT1, KRT1, KRT38, KRTAP10-7, LAMA5, LDB1, LDOC1, LEPR, LETM1, LHX9, LIMCH1, LIN52, LIN7C, LIPE, LMAN1, LMBRD1, LNX2, LONP2, LONRF1, LOXHD1, LRIT3, LRP5, LRP6, LRRC24, LRRC38, LRRC9, LRRFIP1, LTO1, LUM, LUZP1, LUZP2, LYST, MACROH2A1, MADD, MAEL, MAFF, MAGEA11, MAGEL2, MAGT1, MALRD1, MAMLD1, MAP1A, MAP2K6, MAP3K15, MAP3K4, MAP4K2, MAS1, MAST3, MATR3, MBD2, MCF2, MCF2L2, MCM7, MCTP1, MDGA2, MDM4, MDN1, MED11, MED13, MED9, MEGF6, MEX3D, MFSD6L, MGAT1, MGAT4C, MINDY2, MINK1, MIOX, MLIP, MLX, MLXIPL, MMD2, MMP24OS, MORC2, MORC3, MORC4, MPP4, MPP7, MPZL1, MRC2, MRGPRE, MROH2A, MROH2B, MRPS10, MS4A1, MS4A5, MS4A8, MSS51, MT1HL1, MTCL3, MTF1, MTHFR, MTMR14, MTMR4, MTMR9, MUC1, MUC15, MUC16, MUC3A, MUC5AC, MYCBPAP, MYCN, MYH1, MYH15, MYH3, MYH8, MYO9B, MYOD1, MYRIP, MYSM1, MYT1L, N4BP2, NAA11, NAGK, NALF1, NAP1L1, NBEA, NBEAL2, NBPF19, NCALD, NCAN, NCAPG2, NCKAP5, NCLN, NCOA1, NDRG4, NDST3, NDUFB1, NEGR1, NEURL1B, NEXMIF, NF1, NFE2, NFKBIB, NGEF, NHS, NHSL2, NIPAL3, NKAP, NKIRAS1, NKX6-3, NLGN2, NLGN3, NLN, NLRP11, NLRP3, NLRP5, NNT, NOA1, NOPCHAP1, NOTCH3, NOVA1, NPR2, NPVF, NRCAM, NRSN2, NSD1, NSD3, NTN1, NTN3, NTRK3, NUFIP1, NUFIP2, NUP188, NUP214, OBSCN, OCM2, OLA1, OLIG3, ONECUT3, OPCML, OPN5, OR2AG1, OR2M3, OR2M4, OR2S2, OR4E2, OR51V1, OR5D16, OR5H14, OR7E24, OR8G5, ORC3, OSBPL6, OSM, OTOGL, OTUB1, PACS1, PARP15, PARP4, PASD1, PAX2, PAX5, PCDH19, PCDHA5, PCDHB14, PCDHB3, PCDHB7, PCDHB9, PCDHGA11, PCDHGB5, PCDHGB6, PCLO, PCNT, PCNX1, PCSK1N, PDCL3, PDHA2, PDIA6, PDLIM2, PDPR, PF4, PGAP3, PGGT1B, PHAF1, PHF3, PHLPP2, PI4KA, PIEZO1, PIEZO2, PIF1, PIK3CA, PIK3CB, PIK3CG, PIK3R1, PIKFYVE, PILRB, PIP4P1, PIP5K1C, PKHD1, PLA2G2E, PLA2G6, PLCL1, PLCXD3, PLEKHG1, PLK1, PLOD3, PLXNA1, PLXNA2, PLXNA4, PLXNB2, PLXNB3, PLXNC1, PNMT, PNPLA4, POF1B, POLD1, POLR1B, POLR3G, POM121L2, POMT1, POR, POT1, POTEB3, PPCDC, PPFIA2, PPIF, PPP1R2C, PPP2R1A, PRAMEF1, PRDM13, PRDM2, PRDM7, PREP, PRKCE, PRPF38A, PRPF6, PRR36, PRRC2B, PRSS16, PSIP1, PTCHD1, PTEN, PTGS2, PTK7, PTPDC1, PTPN14, PTPRA, PTPRT, PTPRZ1, PUM2, QRICH1, QSER1, RAB13, RAB19, RAB21, RAB29, RAB3IP, RAD51D, RALBP1, RALGAPA1, RALGAPA2, RANBP2, RAPGEF5, RARA, RASA1, RASA2, RASA3, RBBP8, RBM12, RBM15, RBM27, RBM47, RBMXL3, RDH12, RDX, RECK, REEP5, REG1B, RELL2, RFK, RFX6, RGL1, RGS18, RHNO1, RHPN2, RIMBP2, RIOX2, RIPK4, RIPOR3, RNASEL, RNF14, RNF8, ROS1, RP1L1, RPL14, RPL18A, RPL37, RPS15, RPS6KA5, RPS6KL1, RPUSD3, RRAS2, RSPH9, RTL8C, RTL9, RUBCNL, RYR3, SAGE1, SALL1, SAMD9, SAMD9L, SAR1B, SARAF, SART3, SC5D, SCAF1, SCLY, SCN2A, SCRN1, SCUBE3, SEC24C, SEMA3E, SEMA6B, SERINC1, SESN2, SETD1A, SF3B1, SFXN2, SGCZ, SGMS2, SH3TC2, SHANK2, SHD, SHROOM2, SIGLECL1, SIGMAR1, SIM1, SIPA1L3, SKAP2, SKI, SLC10A4, SLC13A3, SLC17A4, SLC22A17, SLC25A2, SLC25A23, SLC25A24, SLC25A34, SLC25A46, SLC27A4, SLC28A3, SLC30A1, SLC35D3, SLC35E3, SLC35G2, SLC36A3, SLC37A2, SLC39A10, SLC44A5, SLC45A3, SLC47A2, SLC5A7, SLC6A11, SLC6A15, SLC6A17, SLC6A5, SLC6A8, SLC7A11, SLCO4C1, SLITRK1, SLITRK2, SLTM, SLX4IP, SMAD2, SMC1A, SMC4, SMG1, SMIM10L2B, SMIM29, SMIM32, SMIM33, SMYD5, SNAP91, SNX29, SOD2, SORBS2, SORL1, SOX1, SOX11, SOX13, SOX2, SP100, SP140L, SPACDR, SPAG9, SPATA22, SPG11, SPIN3, SPIRE1, SPNS3, SPON2, SPOP, SPOUT1, SPTBN2, SPTBN4, SRBD1, SREBF1, SRL, SRP72, SRSF11, SSBP2, SSR1, SST, ST3GAL3, STAMBP, STK11, STK26, STK38, STOML1, STX16, STXBP5, STXBP5L, SULF1, SUSD6, SVEP1, SWAP70, SYDE2, SYNE1, SYNGR4, SYNJ1, SYNJ2, SYNM, SYNPO2L, SYT14, SYT16, SYT3, TACC2, TACR1, TACSTD2, TAF1, TAF11L12, TATDN3, TBC1D13, TBC1D19, TBC1D9, TBX2, TCEANC2, TCERG1L, TENM1, TENM2, TENM3, TESK2, TET1, TEX10, TFEC, TG, TGFB1I1, THNSL1, THRB, TLDC2, TLE3, TLL2, TLR4, TM9SF4, TMC6, TMEM123, TMEM154, TMEM169, TMEM178B, TMEM181, TMEM200C, TMEM236, TMEM248, TMEM38A, TMEM63C, TMTC1, TNC, TNFSF11, TNS2, TOP2B, TOP3A, TOPAZ1, TOR1AIP2, TOR1B, TOX4, TP53INP2, TPH2, TPRN, TPST2, TRAM2, TRANK1, TRAPPC14, TRAPPC6B, TRIB1, TRIB3, TRIM3, TRIM48, TRIOBP, TRIQK, TRMT5, TRMT61B, TRNAU1AP, TRPC4AP, TRPC5, TRPM4, TRPM5, TRPM8, TSC22D3, TSHZ1, TSLIG3A, TSLP, TSPAN15, TSPAN6, TTBK1, TTC28, TTI2, TTL, TTN, TUBB4B, TUBGCP3, TULP2, TXLNA, TYRO3, TYSND1, UACA, UBAC1, UBC, UBE2A, UBE3A, UBE3C, UBN2, UBQLN4, UBR4, UGP2, UHMK1, UNC119B, UNC13A, UPK3A, USP15, USP28, USP50, USP9X, VAPA, VNN1, VPS13A, VPS13C, VPS13D, VSIG1, VSIG10L, VSIG4, VSTM2L, WASF3, WBP4, WDCP, WDFY4, WDR31, WDR36, WDR45, WDR6, WDR7, WDR72, WDR87, WDR97, WIPF3, WIPI1, WNT7A, WSCD1, WT1, WTAP, XCL1, XKR5, XKR7, XPO4, XRCC5, YLPM1, YME1L1, YY1AP1, ZBTB3, ZBTB39, ZBTB7B, ZBTB8A, ZC3H14, ZC3H4, ZC3H8, ZCWPW1, ZDHHC14, ZDHHC15, ZDHHC8, ZFP82, ZFP90, ZFPM2, ZHX3, ZIM3, ZMIZ1, ZMYM2, ZMYM3, ZMYND19, ZNF112, ZNF148, ZNF211, ZNF254, ZNF26, ZNF304, ZNF347, ZNF410, ZNF420, ZNF446, ZNF461, ZNF473, ZNF506, ZNF518B, ZNF526, ZNF528, ZNF536, ZNF550, ZNF555, ZNF562, ZNF568, ZNF577, ZNF592, ZNF611, ZNF672, ZNF716, ZNF735, ZNF749, ZNF804A, ZNF81, ZNF814, ZNF846, ZNF850, ZNF891, ZNRF1, ZZEF1, ZZZ3
Column: 13073_2025_1556_MOESM1_ESM.xlsx-S3-Supplementary_Table_S3_Somatic_mutations_across_the_coding_regions_and_splice_regions_of_endometrial_polyp_samples_VAF_variant_allelic_fraction

Genes (1146): ABCA2, ABCA4, ABCA7, ABCF3, ABCG8, ABI3BP, ACADM, ACAN, ACKR1, ACLY, ACTG1, ACVR1, ACVR2A, ACVR2B, ADA2, ADAD1, ADAMDEC1, ADAMTS19, ADAMTS4, ADAMTSL1, ADCY1, ADCY10, ADGRA1, ADGRB3, ADGRG4, ADGRL3, ADISSP, ADRB3, AFF2, AFF3, AGBL3, AGBL4, AIFM1, AKAP11, ALMS1, ALPK2, AMHR2, AMOT, AMOTL1, ANKFN1, ANKRD26, ANKRD28, ANKRD40, ANKRD50, ANKRD9, ANKS4B, ANLN, ANOS1, ANTXR1, ANXA11, AP5S1, AP5Z1, APC, APOBEC3F, APTX, ARFGEF3, ARHGAP31, ARHGAP35, ARHGAP45, ARHGEF37, ARID1B, ARK2N, ARL6IP4, ARMCX4, ARPIN, ARSD, ARSH, AS3MT, ASB17, ASH1L, ASPM, ATAD3A, ATAD5, ATCAY, ATG101, ATG2B, ATG5, ATMIN, ATP10A, ATP13A3, ATP2A1, ATP2B3, ATP2B4, ATP5F1A, ATP8B3, ATXN7, AUTS2, AVEN, AVPR2, AWAT1, BAAT, BAG1, BARD1, BCL11B, BCL2L11, BECN1, BEND3, BHLHA15, BHLHE23, BICD2, BIRC5, BLTP1, BMP2, BPIFA1, BPIFB3, BRAF, BRD10, BRD4, BRD7, BRWD3, BTN3A1, BTNL3, C10orf143, C11orf68, C12orf56, C17orf100, C1orf87, C2CD3, C3, C4orf33, C5AR2, C6orf58, CA4, CA5A, CACNA1A, CACNA1B, CACNA1C, CACNA1D, CACNG5, CADM1, CALHM3, CALHM5, CAMK2B, CAP1, CAPN12, CAPRIN1, CASP3, CASS4, CAVIN1, CAVIN4, CBR1, CCDC17, CCDC180, CCDC185, CCDC190, CCDC54, CCM2L, CCNA2, CCND1, CCNG2, CCR1, CCR3, CD1C, CD200R1, CD244, CD300C, CD5, CD84, CD99L2, CDC42SE1, CDCA5, CDH10, CDH2, CDK15, CDKL5, CDT1, CEACAM5, CENPH, CENPI, CENPT, CEP120, CEP192, CEP295, CEP43, CEP85L, CERS6, CERT1, CETN3, CFAP100, CFAP210, CFAP43, CFAP46, CFL2, CGNL1, CHD4, CHD9, CHM, CHMP4A, CHRNB2, CHST3, CHST9, CIBAR2, CISH, CIZ1, CLCA1, CLCN1, CLDN20, CLDN7, CLEC1B, CLIP1, CLIP3, CLMN, CLP1, CLSTN2, CLYBL, CNNM1, CNNM4, CNOT6L, CNPY1, CNTN2, CNTNAP5, COG6, COL22A1, COL4A5, COL4A6, COL5A2, COL5A3, COL6A1, COL7A1, COLQ, COPS7B, COQ5, COX14, CPEB3, CPEB4, CPNE3, CR1L, CRAMP1, CREBZF, CRISPLD2, CRYBG2, CSMD1, CSMD2, CSNK2A1, CSRNP3, CTDSP2, CTIF, CTNNA1, CTNNA2, CTTNBP2, CUBN, CUL3, CUL5, CUX1, CXCR1, CYCS, CYP1B1, CYP4F8, DAAM2, DAB2, DAGLA, DCC, DGKH, DHH, DIDO1, DIP2A, DIS3, DISP2, DIXDC1, DMBX1, DMD, DNAAF19, DNAH11, DNAH3, DNAH5, DNAH6, DNAJC1, DNAJC15, DNAJC16, DOCK4, DOCK5, DOK5, DPP9, DPY19L1, DPY19L3, DQX1, DSCAM, DSG1, DSG2, DSG3, DUS1L, DYNLT3, DYRK1A, DYSF, E2F1, ECE1, ECSIT, EDA, EDC4, EDNRB, EFCAB5, EFL1, EIF1AX, EIF3F, EIF3I, EIF4E3, ELAPOR2, ELAVL2, ELL2, ELOF1, ELOVL3, EMB, EPB41L2, EPHA7, EPHB1, EPS15, ERBB2, ERCC1, ERFE, ERN2, ETF1, EVPL, EXOC1, FAHD1, FAM120C, FAM124A, FAM124B, FAM151B, FAM171B, FAM187A, FAM199X, FAM47B, FANCA, FAT1, FAT3, FAT4, FBLIM1, FBLN5, FBN2, FBXL19, FBXO4, FBXW7, FER1L5, FGF2, FHOD3, FKTN, FLG, FLT1, FMN2, FN3K, FNDC1, FNDC3B, FOXD1, FOXI3, FOXJ1, FOXK1, FOXL2, FREM1, FRMPD3, FSIP1, FTL, FUT9, FXR2, GABPB2, GABRA2, GAD2, GADL1, GAK, GALC, GALNT14, GALNT2, GARIN2, GATAD2A, GBX1, GEMIN6, GFER, GIPC1, GLI3, GLYATL3, GNA12, GNG12, GOLM1, GOPC, GOSR1, GPAT3, GPATCH1, GPATCH2, GPR32, GPR55, GPRASP1, GPRASP3, GPRIN3, GRIA1, GRID1, GRIK5, GRIN2A, GRIP2, GRM5, GRM6, GSN, GSPT2, GSTA5, GTF3C3, GTPBP2, GTSF1, GYG2, HAPSTR1, HCFC1, HCN1, HDC, HEATR5A, HECW2, HELZ, HERC1, HGSNAT, HIGD2B, HIRIP3, HIVEP3, HMGA1, HMGB2, HNRNPDL, HOMER2, HOOK1, HOXC6, HP1BP3, HS3ST3B1, HSD11B1, HTR3A, HYCC2, ICE1, ID1, IDS, IFI44L, IFIT5, IFT70B, IFTAP, IGDCC4, IHH, IL13RA2, IL16, IL18RAP, IL1RAPL2, IL23R, ILF3, IMP4, INAVA, INO80D, INTS1, INTS10, INTS6L, IPO9, IQCE, IQSEC2, IRF1, IRF2BP2, IRX2, ITGAV, ITK, ITLN1, ITPRIPL2, ITSN2, JAG1, JDP2, JUP, KAT2A, KAT6B, KBTBD8, KCNA5, KCNAB2, KCNC1, KCNIP1, KCNJ4, KCNQ5, KDM1A, KDM4E, KDSR, KHDRBS2, KHSRP, KIAA0040, KIAA0232, KIAA0408, KIF18A, KIF26A, KIF5A, KIF7, KLF5, KLF7, KMT2A, KMT2E, KNOP1, KPNA7, KRAS, KRIT1, KRT1, KRT38, KRTAP10-7, LAMA5, LDB1, LDOC1, LEPR, LETM1, LHX9, LIMCH1, LIN52, LIN7C, LIPE, LMAN1, LMBRD1, LNX2, LONP2, LONRF1, LOXHD1, LRIT3, LRP5, LRP6, LRRC24, LRRC38, LRRC9, LRRFIP1, LTO1, LUM, LUZP1, LUZP2, LYST, MACROH2A1, MADD, MAEL, MAFF, MAGEA11, MAGEL2, MAGT1, MALRD1, MAMLD1, MAP1A, MAP2K6, MAP3K15, MAP3K4, MAP4K2, MAS1, MAST3, MATR3, MBD2, MCF2, MCF2L2, MCM7, MCTP1, MDGA2, MDM4, MDN1, MED11, MED13, MED9, MEGF6, MEX3D, MFSD6L, MGAT1, MGAT4C, MINDY2, MINK1, MIOX, MLIP, MLX, MLXIPL, MMD2, MMP24OS, MORC2, MORC3, MORC4, MPP4, MPP7, MPZL1, MRC2, MRGPRE, MROH2A, MROH2B, MRPS10, MS4A1, MS4A5, MS4A8, MSS51, MT1HL1, MTCL3, MTF1, MTHFR, MTMR14, MTMR4, MTMR9, MUC1, MUC15, MUC16, MUC3A, MUC5AC, MYCBPAP, MYCN, MYH1, MYH15, MYH3, MYH8, MYO9B, MYOD1, MYRIP, MYSM1, MYT1L, N4BP2, NAA11, NAGK, NALF1, NAP1L1, NBEA, NBEAL2, NBPF19, NCALD, NCAN, NCAPG2, NCKAP5, NCLN, NCOA1, NDRG4, NDST3, NDUFB1, NEGR1, NEURL1B, NEXMIF, NF1, NFE2, NFKBIB, NGEF, NHS, NHSL2, NIPAL3, NKAP, NKIRAS1, NKX6-3, NLGN2, NLGN3, NLN, NLRP11, NLRP3, NLRP5, NNT, NOA1, NOPCHAP1, NOTCH3, NOVA1, NPR2, NPVF, NRCAM, NRSN2, NSD1, NSD3, NTN1, NTN3, NTRK3, NUFIP1, NUFIP2, NUP188, NUP214, OBSCN, OCM2, OLA1, OLIG3, ONECUT3, OPCML, OPN5, OR2AG1, OR2M3, OR2M4, OR2S2, OR4E2, OR51V1, OR5D16, OR5H14, OR7E24, OR8G5, ORC3, OSBPL6, OSM, OTOGL, OTUB1, PACS1, PARP15, PARP4, PASD1, PAX2, PAX5, PCDH19, PCDHA5, PCDHB14, PCDHB3, PCDHB7, PCDHB9, PCDHGA11, PCDHGB5, PCDHGB6, PCLO, PCNT, PCNX1, PCSK1N, PDCL3, PDHA2, PDIA6, PDLIM2, PDPR, PF4, PGAP3, PGGT1B, PHAF1, PHF3, PHLPP2, PI4KA, PIEZO1, PIEZO2, PIF1, PIK3CA, PIK3CB, PIK3CG, PIK3R1, PIKFYVE, PILRB, PIP4P1, PIP5K1C, PKHD1, PLA2G2E, PLA2G6, PLCL1, PLCXD3, PLEKHG1, PLK1, PLOD3, PLXNA1, PLXNA2, PLXNA4, PLXNB2, PLXNB3, PLXNC1, PNMT, PNPLA4, POF1B, POLD1, POLR1B, POLR3G, POM121L2, POMT1, POR, POT1, POTEB3, PPCDC, PPFIA2, PPIF, PPP1R2C, PPP2R1A, PRAMEF1, PRDM13, PRDM2, PRDM7, PREP, PRKCE, PRPF38A, PRPF6, PRR36, PRRC2B, PRSS16, PSIP1, PTCHD1, PTEN, PTGS2, PTK7, PTPDC1, PTPN14, PTPRA, PTPRT, PTPRZ1, PUM2, QRICH1, QSER1, RAB13, RAB19, RAB21, RAB29, RAB3IP, RAD51D, RALBP1, RALGAPA1, RALGAPA2, RANBP2, RAPGEF5, RARA, RASA1, RASA2, RASA3, RBBP8, RBM12, RBM15, RBM27, RBM47, RBMXL3, RDH12, RDX, RECK, REEP5, REG1B, RELL2, RFK, RFX6, RGL1, RGS18, RHNO1, RHPN2, RIMBP2, RIOX2, RIPK4, RIPOR3, RNASEL, RNF14, RNF8, ROS1, RP1L1, RPL14, RPL18A, RPL37, RPS15, RPS6KA5, RPS6KL1, RPUSD3, RRAS2, RSPH9, RTL8C, RTL9, RUBCNL, RYR3, SAGE1, SALL1, SAMD9, SAMD9L, SAR1B, SARAF, SART3, SC5D, SCAF1, SCLY, SCN2A, SCRN1, SCUBE3, SEC24C, SEMA3E, SEMA6B, SERINC1, SESN2, SETD1A, SF3B1, SFXN2, SGCZ, SGMS2, SH3TC2, SHANK2, SHD, SHROOM2, SIGLECL1, SIGMAR1, SIM1, SIPA1L3, SKAP2, SKI, SLC10A4, SLC13A3, SLC17A4, SLC22A17, SLC25A2, SLC25A23, SLC25A24, SLC25A34, SLC25A46, SLC27A4, SLC28A3, SLC30A1, SLC35D3, SLC35E3, SLC35G2, SLC36A3, SLC37A2, SLC39A10, SLC44A5, SLC45A3, SLC47A2, SLC5A7, SLC6A11, SLC6A15, SLC6A17, SLC6A5, SLC6A8, SLC7A11, SLCO4C1, SLITRK1, SLITRK2, SLTM, SLX4IP, SMAD2, SMC1A, SMC4, SMG1, SMIM10L2B, SMIM29, SMIM32, SMIM33, SMYD5, SNAP91, SNX29, SORBS2, SORL1, SOX1, SOX11, SOX13, SOX2, SP100, SP140L, SPACDR, SPAG9, SPATA22, SPG11, SPIN3, SPIRE1, SPNS3, SPON2, SPOP, SPOUT1, SPTBN2, SPTBN4, SRBD1, SREBF1, SRL, SRP72, SRSF11, SSBP2, SSR1, SST, ST3GAL3, STAMBP, STK11, STK26, STK38, STOML1, STX16, STXBP5, STXBP5L, SULF1, SUSD6, SVEP1, SWAP70, SYDE2, SYNE1, SYNGR4, SYNJ1, SYNJ2, SYNM, SYNPO2L, SYT14, SYT16, SYT3, TACC2, TACR1, TACSTD2, TAF1, TAF11L12, TATDN3, TBC1D13, TBC1D19, TBC1D9, TBX2, TCEANC2, TCERG1L, TENM1, TENM2, TENM3, TESK2, TET1, TEX10, TFEC, TG, TGFB1I1, THNSL1, THRB, TLDC2, TLE3, TLL2, TLR4, TM9SF4, TMC6, TMEM123, TMEM154, TMEM169, TMEM178B, TMEM181, TMEM200C, TMEM236, TMEM248, TMEM38A, TMEM63C, TMTC1, TNC, TNFSF11, TNS2, TOP2B, TOP3A, TOPAZ1, TOR1AIP2, TOR1B, TOX4, TP53INP2, TPH2, TPRN, TPST2, TRAM2, TRANK1, TRAPPC14, TRAPPC6B, TRIB1, TRIB3, TRIM3, TRIM48, TRIOBP, TRIQK, TRMT5, TRMT61B, TRNAU1AP, TRPC4AP, TRPC5, TRPM4, TRPM5, TRPM8, TSC22D3, TSHZ1, TSLIG3A, TSLP, TSPAN15, TSPAN6, TTBK1, TTC28, TTI2, TTL, TTN, TUBB4B, TUBGCP3, TULP2, TXLNA, TYRO3, TYSND1, UACA, UBAC1, UBC, UBE2A, UBE3A, UBE3C, UBN2, UBQLN4, UBR4, UGP2, UHMK1, UNC119B, UNC13A, UPK3A, USP15, USP28, USP50, USP9X, VAPA, VNN1, VPS13A, VPS13C, VPS13D, VSIG1, VSIG10L, VSIG4, VSTM2L, WASF3, WBP4, WDCP, WDFY4, WDR31, WDR36, WDR45, WDR6, WDR7, WDR72, WDR87, WDR97, WIPF3, WIPI1, WNT7A, WSCD1, WT1, WTAP, XCL1, XKR5, XKR7, XPO4, XRCC5, YLPM1, YME1L1, YY1AP1, ZBTB3, ZBTB39, ZBTB7B, ZBTB8A, ZC3H14, ZC3H4, ZC3H8, ZCWPW1, ZDHHC14, ZDHHC15, ZDHHC8, ZFP82, ZFP90, ZFPM2, ZHX3, ZIM3, ZMIZ1, ZMYM2, ZMYM3, ZMYND19, ZNF112, ZNF148, ZNF211, ZNF254, ZNF26, ZNF304, ZNF347, ZNF410, ZNF420, ZNF446, ZNF461, ZNF473, ZNF506, ZNF518B, ZNF526, ZNF528, ZNF536, ZNF550, ZNF555, ZNF562, ZNF568, ZNF577, ZNF592, ZNF611, ZNF672, ZNF716, ZNF735, ZNF749, ZNF804A, ZNF81, ZNF814, ZNF846, ZNF850, ZNF891, ZNRF1, ZZEF1, ZZZ3
Column: 13073_2025_1556_MOESM1_ESM.xlsx-S3-Unnamed_6

Genes (322): ABCA8, ABCC9, ABCD2, ABI3BP, ACTG2, ADAMTS1, ADGRB2, ADIRF, AEBP1, AHNAK2, AIDA, ALPP, ALX4, AMER2, ANKRD18B, ANO8, APOE, APOL3, ARHGAP4, ASPA, ATP2A3, B4GALNT3, BCHE, BCL2, BIRC7, BLID, BRINP1, BTNL9, C11orf87, C19orf38, C1QTNF4, C1orf21, CACNA1D, CADPS, CCDC141, CCL16, CCL19, CCL21, CCN4, CD109, CD3E, CD96, CDC20, CDC42EP5, CDH6, CEL, CEMIP, CFAP95, CHRDL1, CHRNA3, CHST8, CKS1B, CNTN4, COL11A1, COL4A5, COL4A6, COL5A3, COL6A6, COL8A2, COX5A, COX7B, COXFA4, CPA3, CPNE7, CSMD3, CTSG, CYP3A5, CYP4F12, CYRIA, CYS1, DCX, DDB2, DEFB124, DES, DGKB, DIO2, DLG2, DLK2, DMD, DNASE1L2, DPT, DRGX, DYNLT1, EDARADD, EDNRB, EGR1, EGR2, EGR3, ELAPOR2, ELN, EMP3, ENTREP1, EPHA6, EPHB1, F7, FABP4, FAIM2, FAM162B, FAM171A2, FAT3, FBLN1, FBLN2, FGF7, FLNC, FLRT3, FOS, FOSB, FOXJ1, FOXO6, FXYD1, FXYD6, FXYD7, GABRA2, GFRA2, GMPR, GNAO1, GP2, GPC3, GPC6, GPR137C, GPX3, GRAP2, GRIA3, GRIK2, GRIN2B, GRM4, GSTM2, HBA2, HCN3, HDC, HEY1, HIF3A, HK2, HLF, HNRNPA1L3, HOXC6, HOXD4, HOXD9, HRC, HSPA2, HSPB6, HSPB7, ID2, IGFBP6, IGFN1, IGSF1, IL11RA, IL17D, IL1RN, IL31RA, IL32, IRAK2, ITGA2B, ITM2A, ITPR1, KCNAB1, KCND3, KIAA1755, KIF9, KLHDC3, KRT8, LGI4, LIMS2, LINGO1, LMO3, LMOD1, LSP1, MAMDC2, MEIS2, MFAP4, MGARP, MPZL2, MRPL34, MS4A2, MSC, MYH11, MYL9, MYO15A, MYO7A, MYOZ3, NAALAD2, NCAM1, NCDN, NEGR1, NEXMIF, NFASC, NFIX, NKAIN4, NOG, NPY1R, NR3C2, NR4A1, NRIP3, NTRK3, P2RX1, P2RY14, PAK3, PAK5, PAPPA, PAPPA2, PDE4C, PDE5A, PDZRN4, PEG3, PER3, PET100, PGM5, PHLDB2, PHYHIP, PI15, PKD1L2, PKD1L3, PLA1A, PLA2G7, PLAG1, PLK5, PLSCR4, PODN, POU2AF3, PPFIA2, PPP1R1B, PRDM8, PRELP, PRLR, PRODH, PRTG, PRXL2B, PTGDR, PTGER3, PTGES, PTGFR, PTGIS, PWP2, PYCARD, PYGM, RANBP1, RAPGEF3, RASL11B, REM1, RGS13, RIN1, RNASET2, RPL10, RPL10A, RPL13A, RPL18A, RPL21, RPL23A, RPL6, RPS13, RPS15, RPS18, RPS27, RPS27A, RPS28, RPS7, RUBCNL, S100A1, S100A4, SCN3B, SEC14L1, SEPTIN5, SERPINI1, SFMBT2, SFRP5, SKP2, SLC1A3, SLC35F1, SLC41A3, SLC6A1, SLC6A2, SLC8A1, SLC8A3, SLFN12L, SLIT3, SMCR8, SMIM10L2A, SNED1, SNRPG, SNTN, SOD3, SP9, SPEG, SPTBN4, ST8SIA2, SUMO2, SUSD2, SYNE3, TAF7L, TAS2R19, TBX1, TEX15, TGFB3, TGFBR3L, TMEM130, TMEM179, TMEM185A, TMEM229A, TMEM230, TMEM47, TMEM86B, TMSB4X, TNIK, TNNT3, TPRG1, TPSB2, TRAT1, TRHDE, TRPC4, TTN, TUNAR, UBE2E3, UNC80, VSIR, WFIKKN2, WNT2B, XAB2, XDH, ZFHX4, ZFP36, ZNF423, ZNF883
Column: 13073_2025_1556_MOESM1_ESM.xlsx-S6-Supplementary_Table_S6_Differentially_expressed_genes_in_endometrial_polyps_vs_endometrium

Genes (328): ABCA8, ABCC9, ABCD2, ABI3BP, ACTG2, ADAMTS1, ADGRB2, ADIRF, AEBP1, AHNAK2, AIDA, ALPP, ALX4, AMER2, ANKRD18B, ANO8, APOE, APOL3, ARHGAP4, ASPA, ATP2A3, B4GALNT3, BCHE, BCL2, BIRC7, BLID, BRINP1, BTNL9, C11orf87, C19orf38, C1QTNF4, C1orf21, CACNA1D, CADPS, CCDC141, CCL16, CCL19, CCL21, CCN4, CD109, CD3E, CD96, CDC20, CDC42EP5, CDH6, CEL, CEMIP, CFAP95, CHRDL1, CHRNA3, CHST8, CKS1B, CNTN4, COL11A1, COL4A5, COL4A6, COL5A3, COL6A6, COL8A2, COX5A, COX7B, COXFA4, CPA3, CPNE7, CRYZL2P-SEC16B, CSMD3, CTSG, CYP3A5, CYP4F12, CYRIA, CYS1, DCX, DDB2, DEFB124, DES, DGKB, DIO2, DLG2, DLK2, DMD, DNASE1L2, DPT, DRGX, DYNLT1, EDARADD, EDNRB, EGR1, EGR2, EGR3, ELAPOR2, ELN, EMP3, ENTREP1, EPHA6, EPHB1, F7, FABP4, FAIM2, FAM162B, FAM171A2, FAT3, FBLN1, FBLN2, FGF7, FLNC, FLRT3, FOS, FOSB, FOXJ1, FOXO6, FXYD1, FXYD6, FXYD7, GABRA2, GFRA2, GMPR, GNAO1, GP2, GPC3, GPC6, GPR137C, GPX3, GRAP2, GRIA3, GRIK2, GRIN2B, GRM4, GSTM2, HBA2, HCN3, HDC, HEY1, HIF3A, HK2, HLF, HNRNPA1L3, HOXC6, HOXD4, HOXD9, HRC, HSPA2, HSPB6, HSPB7, ID2, IGFBP6, IGFN1, IGSF1, IL11RA, IL17D, IL1RN, IL31RA, IL32, IRAK2, ITGA2B, ITM2A, ITPR1, KCNAB1, KCND3, KHDRBS2, KIAA1755, KIF9, KLHDC3, KRT8, LGI4, LIMS2, LINGO1, LMO3, LMOD1, LSP1, MAMDC2, MEIS2, MFAP4, MGARP, MPZL2, MRPL34, MS4A2, MSC, MT-CO1, MT-CO2, MT-ND1, MYH11, MYL9, MYO15A, MYO7A, MYOZ3, NAALAD2, NCAM1, NCDN, NCOR2, NEGR1, NEXMIF, NFASC, NFIX, NKAIN4, NOG, NPY1R, NR3C2, NR4A1, NRIP3, NTRK3, P2RX1, P2RY14, PAK3, PAK5, PAPPA, PAPPA2, PDE4C, PDE5A, PDZRN4, PEG3, PER3, PET100, PGM5, PHLDB2, PHYHIP, PI15, PKD1L2, PKD1L3, PLA1A, PLA2G7, PLAG1, PLK5, PLSCR4, PODN, POU2AF3, PPFIA2, PPP1R1B, PRDM8, PRELP, PRLR, PRODH, PRTG, PRXL2B, PTGDR, PTGER3, PTGES, PTGFR, PTGIS, PWP2, PYCARD, PYGM, RANBP1, RAPGEF3, RASL11B, REM1, RGS13, RIN1, RNASET2, RPL10, RPL10A, RPL13A, RPL18A, RPL21, RPL23A, RPL6, RPS13, RPS15, RPS18, RPS27, RPS27A, RPS28, RPS7, RUBCNL, S100A1, S100A4, SCN3B, SEC14L1, SEPTIN5, SERPINI1, SFMBT2, SFRP5, SKP2, SLC1A3, SLC35F1, SLC41A3, SLC6A1, SLC6A2, SLC8A1, SLC8A3, SLFN12L, SLIT3, SMCR8, SMIM10L2A, SNED1, SNRPG, SNTN, SOD3, SP9, SPEG, SPTBN4, ST8SIA2, SUMO2, SUSD2, SYNE3, TAF7L, TAS2R19, TBX1, TEX15, TGFB3, TGFBR3L, TMEM130, TMEM179, TMEM185A, TMEM229A, TMEM230, TMEM47, TMEM86B, TMSB4X, TNIK, TNNT3, TPRG1, TPSB2, TRAT1, TRHDE, TRPC4, TTN, TUNAR, UBE2E3, UNC80, VSIR, WFIKKN2, WNT2B, XAB2, XDH, ZFHX4, ZFP36, ZNF423, ZNF883
Column: 13073_2025_1556_MOESM1_ESM.xlsx-S6-Unnamed_1

Genes (51): ABCD2, ACTG2, ANGPT1, BCHE, C19orf38, CCL21, CDH8, CDKN1A, CHRNA3, CNTN2, CPA3, DCX, DMD, FABP4, FLRT3, FOXO6, FXYD6, GDF15, GRIA3, HDC, HIF3A, HSPB6, IL31RA, KIF1A, KLK1, KNDC1, LRRC15, LRRN4CL, MAMSTR, MYOCD, NKAIN4, NTRK3, PCBP3, PI15, PLAC9, PLAG1, PPP1R1B, PRKCB, PRUNE2, PTCHD4, PTGER3, PTGES, S100A1, SMIM10L2A, SORCS1, SPEG, SYNE3, TAF7L, TPSB2, TRHDE, ZMAT3
Column: 13073_2025_1556_MOESM1_ESM.xlsx-S7-Supplementary_Table_S7_Differentially_expressed_genes_in_endometrial_polyps_with_an_HMGA1_or_HMGA2_rearrangement; 13073_2025_1556_MOESM1_ESM.xlsx-S7-Unnamed_1

Genes (33): ANGPTL1, ATP1B1, BLOC1S2, CADPS, CFD, CTSV, CXCL14, DPY19L1, ECM1, ELP5, FAM222A, GPX7, GRAMD1C, H2AX, HAND2, HFM1, ISOC1, LPIN3, MCTP2, MEX3A, MMP11, PPFIBP2, PPP1R3G, PYGM, RIMS4, SAPCD2, SERPINH1, TCEAL7, TK1, TMOD1, TTYH3, UBE2C, ZNF154
Column: 13073_2025_1556_MOESM1_ESM.xlsx-S8-Supplementary_Table_S8_Uniquely_differentially_expressed_genes_in_endometrial_polyps_with_a_UBE2A_mutation; 13073_2025_1556_MOESM1_ESM.xlsx-S8-Unnamed_1

Paper: PMC12553238
